Source: Rummagene, which extracts columns of genes from supplementary tables. Genes are given as human symbols even where the study used another organism, and not in the table's order.

Genes (8): ABCA4 ADAMTS18 CACNA1A CHEK2 COL5A1 HUWE1 PTPN11 TNFRSF1A
Column: 41431_2024_Article_1617.nxml-Table_1-Gene; 41431_2024_Article_1617.nxml-Table_2-Gene; 41431_2024_1617_MOESM2_ESM.xlsx-Ark2-Unnamed_1

Genes (7): ABCA4 CACNA1A CHEK2 COL5A1 HUWE1 PTPN11 TNFRSF1A
Column: 41431_2024_1617_MOESM3_ESM.xlsx-SUMMARY-Unnamed_1

Paper: PMC11219933
